Paper: PMC10550192
Source: Rummagene, which extracts columns of genes from supplementary tables. Genes are given as human symbols even where the study used another organism, and not in the table's order.

Column: pone.0292368.s026.csv--cervix_down_genes_53
Caption: **S17 File**  “Raft_bio_cervix_down_genes_53.csv”.Comma-separated gene list of tonsil-identifying down-regulated genes.(CSV)  Click here for additional data file
Genes (51): ACP3 AMOT AQP3 ATP6V0A4 BCL11A CAPNS2 CEACAM7 CPM CSRP2 DIO2 DOCK3 EIF1AY FAM3B FAM3D FHDC1 FMO1 FRAT2 GAS7 GPNMB HCAR2 HCAR3 HLF KRT78 MAFB MAN1A1 NDRG2 NIPAL4 NKAPL OTX1 PLXDC2 PPFIBP2 PROS1 RAB7B RASGRP1 RASSF10 RHBDL2 RORA RPS4Y1 S100A12 S100A8 SH3BGRL2 SMIM22 SORD SPESP1 TBL1Y TGM1 TMPRSS11F TP73 USP9Y WNT10A ZFY

Column: pone.0292368.s014.csv--Unnamed_0
Caption: **S5 File**  “Raft_bio_global_cluster_annotations.csv”.Comma-separated gene list, ordered by lowest P-adj.(CSV)  Click here for additional data file
Genes (1099): A4GALT ABCA12 ABCA2 ABCA6 ABHD11 ABHD2 ABO ABR ABTB2 ACHE ACKR2 ACKR4 ACO1 ACP3 ACSF2 ACSL5 ACVR1B ACVR1C ADAM12 ADAM28 ADAMTS15 ADAMTS6 ADAMTSL3 ADAMTSL5 ADAP1 ADGRB1 ADGRE2 ADGRE5 ADGRF4 ADGRV1 ADH7 AGMO AGR2 AHDC1 AKAP12 ALAD ALCAM ALDH1A1 ALDH3B2 ALOX5 AMOT AMTN ANGPTL4 ANK3 ANKRD29 ANKRD46 ANKRD6 ANKRD65 ANO1 ANO4 ANPEP ANXA1 ANXA4 AP1S3 APBB1 APOBEC3A APOD APPL1 AQP3 ARFGAP3 ARHGAP20 ARHGAP26 ARHGAP28 ARHGDIB ARK2N ARL14 ARMH4 ARRB1 ARSF ARSI ASCL2 ASPRV1 ATP10A ATP10B ATP13A4 ATP1A1 ATP1B1 ATP6V0A4 ATP6V0D2 ATP8A1 AURKC AXL B2M B3GALT5 B3GNT7 B4GALT1 B4GALT4 B4GALT5 BANK1 BASP1 BATF BCAR3 BCAS1 BCL11A BCL11B BEAN1 BGN BIN1 BLMH BMP2 BMPR1B BNIP3 BNIP5 BPGM BPIFB4 BSPRY C1QTNF6 C1orf115 C1orf21 C1orf216 C2CD4A C3 C3orf18 C5AR2 CA2 CABP4 CACHD1 CALCRL CALML5 CAMK2G CAPN2 CAPN6 CAPNS2 CARHSP1 CASP1 CASP14 CAVIN2 CBFA2T3 CBX6 CCDC146 CCDC68 CCDC8 CCDC85C CCL20 CCN1 CCN2 CCN6 CCND1 CCNJL CD14 CD40 CD59 CD6 CD74 CD9 CDH2 CDH26 CDHR1 CDK14 CDK18 CDK2AP2 CDYL2 CEACAM7 CEBPA CENPW CEP112 CEP85L CERS3 CERS4 CFH CFI CGNL1 CHI3L2 CHPF CHPT1 CHST11 CHST2 CHST4 CHST6 CIDEA CKB CLCF1 CLDN10 CLDN3 CLDN7 CLEC2B CLEC7A CLGN CLMN CMPK2 CMTM6 CMTM7 CMTM8 CMYA5 CNKSR3 CNTN1 CNTNAP4 COA7 COL1A1 COL3A1 COL6A1 COL6A2 COL8A1 COL9A2 COX6B2 CPA4 CPA6 CPD CPE CPM CPPED1 CPVL CRACR2B CREB3L2 CRIP2 CRISPLD1 CRISPLD2 CRLF1 CRYBG1 CSPG4 CSRP2 CSTF2 CTF1 CTSB CTSD CTSH CTSZ CUEDC1 CUX2 CX3CL1 CXCL17 CYB5R1 CYBRD1 CYGB CYP11A1 CYP1B1 CYP27A1 CYP2C18 CYP2C9 CYP2E1 CYP2S1 CYP2U1 CYP3A4 CYP4B1 CYP4F3 CYP4F8 DAGLA DAPK2 DAPL1 DBP DDAH1 DDIT4L DDX60 DDX60L DEGS1 DENND1C DEPTOR DHX58 DIO2 DIRAS1 DKC1 DKK1 DKK3 DLX5 DMRTA1 DMTN DNASE1L3 DNER DNMBP DOCK3 DOCK5 DOCK9 DPYSL2 DPYSL3 DRC11 DSC1 DSC3 DUSP5 DYNAP DYNLT3 ECSIT EDARADD EDIL3 EEF1A2 EFEMP2 EGFL6 EGFLAM EGR3 EIF2AK2 EIF3J ELFN2 EMP2 ENC1 ENG ENO2 ENPP4 ENPP5 EOGT EPB41L4A EPHA8 EPHB6 EPHX1 EPS8 EPSTI1 ERO1B ERP27 ESAM ESR1 ETV7 EXPH5 EYA4 F2RL1 F5 FA2H FAAH2 FABP12 FADS3 FADS6 FAM107B FAM114A1 FAM117B FAM120B FAM149A FAM171A2 FAM181B FAM20A FAM20C FAM3B FAM3C FAM3D FAXDC2 FBN1 FBXL7 FBXO2 FBXO32 FER1L6 FGF1 FGF13 FGFR1 FGFR3 FGFRL1 FHDC1 FHOD3 FIBIN FKBP10 FKBP5 FLG FLRT3 FMO1 FN3K FOLR1 FOSB FOXA1 FOXE1 FOXN3 FOXO4 FRAT2 FRMD4A FRMD8 FSTL1 FSTL3 FUT4 FUT6 GABRA2 GABRA3 GAD1 GADD45A GAL3ST4 GALNT13 GALNT18 GALNT2 GALNT5 GALNT6 GAS7 GASK1B GATA3 GATA6 GBP2 GBP6 GCLM GCNT3 GDF15 GGCT GGT6 GIMAP2 GJB1 GLCCI1 GLCE GLIPR1 GLRX GMDS GNA14 GNAO1 GNB5 GNG2 GNG4 GPC1 GPC4 GPNMB GPR132 GPR153 GPR15LG GPR183 GPR68 GPRC5B GPSM1 GPX1 GPX2 GRAMD2B GREB1 GRHL1 GRHL3 GRIA3 GRIK4 GSTA4 GYG2 HACD4 HAPLN3 HAS2 HCAR2 HCAR3 HDAC9 HELZ2 HERC5 HERC6 HES4 HES6 HEY2 HIVEP3 HLCS HLF HMGN3 HNF4G HOMER2 HOXA1 HOXA10 HOXA11 HOXA3 HOXA4 HOXA5 HOXA6 HOXA7 HOXB13 HOXB2 HOXB3 HOXB5 HOXB6 HOXB7 HOXB9 HOXC10 HOXC11 HOXC12 HOXC13 HOXC4 HOXC6 HOXC8 HOXC9 HOXD11 HPGD HR HRNR HSD11B2 HSPA2 HSPA6 HTR2B HYAL1 ICAM1 ICAM5 ICOSLG ID2 ID4 IDH2 IFFO2 IFI27 IFI35 IFI44 IFI44L IFI6 IFIH1 IFIT1 IFIT3 IFIT5 IFITM1 IFNK IGF2 IGF2BP3 IGFL1 IGFL2 IGSF5 IGSF9B IL12A IL12RB2 IL13RA1 IL18 IL1RN IL2RG IL34 IL36A IMPA2 INF2 INHBB INPP4B IP6K3 IQSEC1 IRAK2 IRF7 IRX2 IRX3 IRX4 IRX5 ISG15 ISG20 ISL1 ITGB8 JDP2 KALRN KAZN KBTBD8 KCNC2 KCNG1 KCNJ5 KCNK10 KCNK15 KCNK7 KCNMA1 KCNN4 KCNS1 KCNS2 KCP KCTD17 KDELR3 KHDRBS3 KLF12 KLF4 KLHDC7B KLHL4 KLK5 KLK6 KREMEN1 KRT10 KRT15 KRT18 KRT19 KRT3 KRT4 KRT77 KRT78 KRT8 KRTDAP LAMB3 LAMP3 LARGE1 LBH LCN2 LDLRAD3 LDOC1 LEF1 LEMD1 LGALS1 LIF LIPK LMCD1 LMO3 LMO4 LOC128125822 LONRF3 LOXL2 LPAR6 LPXN LRG1 LRP1 LRRC32 LRRC8A LRRK2 LRRN1 LTBP2 LURAP1L LXN LY75 LYLDT1 LYN LYPD2 LYZ MAB21L3 MAF MAFB MAL MAML3 MAN1A1 MAN1C1 MAOB MAP1S MAPK10 MARK1 MCOLN3 ME3 MEFV MEIS1 MELTF MEST MFAP3L MGAM MGLL MGST1 MILR1 MLIP MME MMP10 MMP14 MMP15 MMP2 MOCOS MOCS1 MORC4 MRAS MRC2 MROH6 MSRB3 MSX1 MSX2 MTARC2 MTHFR MTMR10 MTSS2 MUC15 MUC5B MX1 MXRA7 MYADM MYB MYCN MYEOV MYL9 MYRF NAT1 NATD1 NAV1 NBPF10 NCALD NDN NDRG2 NDRG4 NECTIN3 NEDD4 NEO1 NEURL1B NEXN NFASC NGLY1 NHERF1 NHLH2 NID1 NINL NIPAL1 NIPAL4 NKAIN1 NKAPL NKX2-3 NKX3-1 NLGN4X NLRC5 NMU NOL4L NOL6 NPFFR1 NPR3 NPTX1 NR1D1 NSG1 NT5DC2 NTN1 NTN4 NUDT4 NWD1 NWD2 NXNL2 OAS1 OAS2 OAS3 OASL OCA2 ODAPH OGFRL1 OLIG1 ORAI2 OSR2 OTOP3 OTULINL OTX1 P2RX5 P3H3 P4HA2 P4HA3 PALMD PAMR1 PAPPA PAQR8 PARD3B PARP12 PARP9 PAX1 PAX9 PCDHGA2 PCDHGB2 PCNX2 PCP4L1 PDE2A PDE4B PDGFB PDLIM4 PDPN PDZD2 PDZK1IP1 PDZRN3 PEG3 PEPD PEX3 PGAP6 PGBDF PGCKA1 PGM2 PGPEP1 PHACTR3 PHF11 PHYHIPL PIK3C2G PIP PIP5K1B PLA2G2A PLA2G2F PLA2G4A PLA2G4F PLA2G7 PLAAT2 PLAAT3 PLAAT4 PLAC8 PLAGL2 PLBD1 PLCB1 PLCD3 PLCE1 PLCXD1 PLEK PLEKHH2 PLEKHS1 PLOD1 PLOD2 PLOD3 PLPP2 PLXDC2 PLXNA4 PM20D2 PMEPA1 PMFBP1 PNLIPRP3 POPDC1 POPDC3 POR PORCN POSTN POU2AF1 POU2AF3 POU2F3 PPARGC1A PPARGC1B PPFIBP2 PPM1K PPP1R16B PPP1R1C PPP1R9A PRAC1 PRDX1 PRKAB1 PROS1 PRR7 PRSS12 PRSS23 PSAP PTCHD4 PTHLH PTP4A1 PTPN22 PTPRD PTPRH PTPRJ PTPRM PTPRN PTPRN2 PTTG1IP PXYLP1 PYGB PYHIN1 QPRT RAB27A RAB7B RAMP1 RARB RARRES1 RASGEF1B RASGRP1 RASSF10 RASSF2 RASSF4 RBM20 RBMS2 RBP1 RCAN1 RDH10 REPS2 RERG RFK RGMA RGS10 RGS2 RGS4 RHBDL2 RIGI RND1 RNF128 RNF130 RNF144A RNF150 RNF183 RNF185 RNF217 ROBO2 ROBO3 RORA ROS1 RPS6KL1 RRAGD RSAD2 RTKN2 RTP4 RUNDC3A RUNX1 RUNX3 RUSC2 RXFP1 S100A12 S100A8 S1PR1 S1PR3 SAA1 SAA2 SAA4 SACK1C SACK1E SAMD11 SAMD9 SAMD9L SAMHD1 SASH1 SAT1 SATB2 SCARB1 SCIN SCNN1B SCNN1G SDC3 SDK1 SDK2 SDR16C5 SELENOP SEMA3A SEMA3B SEMA3C SEMA6A SEMA6D SEMA7A SERPINB1 SERPINB11 SERPINB12 SERPINB3 SERPINB4 SERPINB9 SERPINE1 SERPING1 SESN3 SGK1 SH2D1B SH3BGRL2 SH3GL3 SH3TC1 SHANK2 SHC3 SHISA9 SHROOM1 SHROOM3 SHROOM4 SIAH2 SIM2 SIRPA SIX1 SKAP2 SLAMF7 SLAMF9 SLC10A6 SLC11A2 SLC12A7 SLC13A5 SLC15A1 SLC15A3 SLC16A2 SLC16A3 SLC16A9 SLC18A3 SLC1A1 SLC1A6 SLC22A15 SLC24A3 SLC25A21 SLC25A26 SLC25A29 SLC26A9 SLC27A2 SLC2A10 SLC2A12 SLC2A13 SLC34A2 SLC39A2 SLC39A8 SLC40A1 SLC41A2 SLC47A2 SLC60A1 SLC6A11 SLC6A8 SLC7A8 SMIM10L2A SMIM22 SMPDL3A SNCA SNCG SNTB1 SNX31 SNX8 SORBS2 SORD SOSTDC1 SOX2 SOX21 SP100 SP6 SPAG4 SPECC1 SPESP1 SPHK1 SPINT2 SPMIP1 SPON2 SPRY2 SPTBN2 SPTSSA SRGAP2 SRPX2 ST3GAL1 ST6GALNAC1 STAT1 STAT5A STC1 STK17B STK33 STK39 STON1 STOX2 STS STX19 STXBP6 SULT1B1 SUOX SV2B SYDE1 SYNE1 SYNE2 SYNPO SYTL5 TACC2 TACC3 TAGLN TBC1D4 TBL1Y TBX1 TBX3 TCEAL4 TCIM TCIRG1 TDRD6 TENT5B TENT5C TERT TF TFAP4 TFF1 TFPI TGFB1I1 TGFB2 TGFB3 TGFBR2 TGM1 TGM2 THBD THBS2 THEMIS2 THOC3 THRB TIAM1 TIGD2 TLE3 TLL1 TM4SF1 TMC7 TMEM132A TMEM132B TMEM158 TMEM163 TMEM171 TMEM178B TMEM255B TMEM45A TMPRSS11A TMPRSS11D TMPRSS11F TMPRSS2 TNFRSF10D TNFRSF21 TNFSF13 TNFSF4 TNS3 TOM1 TOR4A TP73 TPM2 TPPP TPST1 TRANK1 TRERF1 TRIL TRIM6 TRIM61 TRIM62 TRNP1 TRPM2 TRPM6 TRPS1 TRPV4 TSC22D1 TSKU TSPAN1 TSPAN13 TSPAN18 TSPAN5 TSPAN6 TTC39A TTC7A TTLL12 TUBA1A TWIST2 TXN UBA6 UBE2L6 UBXN10 UGDH ULBP3 USP18 USP54 USP9Y UST UXS1 VAV1 VCAN VILL VIM VLDLR VNN1 VNN2 VSIG10L2 VSTM2L WDR72 WDR86 WFDC5 WFS1 WIPF1 WNK2 WNT10A WNT4 WNT5B WNT9A XAF1 XBP1 XYLT2 ZBTB10 ZBTB5 ZBTB7C ZFP42 ZNF107 ZNF395 ZNF467 ZNF528 ZNF608 ZNF648 ZNF704 ZNF782 ZNF816 ZNRF1 ZNRF2 ZPLD1 ZSCAN31

Column: pone.0292368.s024.csv--foreskin_up_genes_64
Caption: **S15 File**  “Raft_bio_foreskin_up_genes_64.csv”.Comma-separated gene list of foreskin-identifying up-regulated genes.(CSV)  Click here for additional data file
Genes (58): ABTB2 AQP3 ARSF BCL11B CA2 CACHD1 CALML5 CAVIN2 CEBPA CERS3 CNTN1 CYP4F3 DAPL1 DEGS1 DSC1 DSC3 ERP27 FADS6 FAM120B FRMD8 GGCT GPR15LG HOXA7 HOXC10 HOXC12 HOXC4 HOXC6 HR IFFO2 IGSF9B IRX3 KCNG1 KCNS1 KRT10 KRTDAP LIPK MCOLN3 MOCS1 NEDD4 NPFFR1 PEX3 PHACTR3 PIK3C2G PLA2G4A PLAAT3 PLCXD1 RUNDC3A SACK1C SERPINB12 SERPINB4 SLC39A2 SMIM22 SMPDL3A SP6 SPTSSA TACC3 TBC1D4 TIAM1

Column: pone.0292368.s030.csv--tonsil_up_genes_155
Caption: **S21 File**  “Raft_bio_tonsil_up_genes_155.csv”.Comma-separated gene list of cervix-identifying up-regulated genes.(CSV)  Click here for additional data file
Genes (138): ADAM28 ADH7 AGMO ALAD ALCAM AMTN ANO1 ARHGAP20 ARHGAP28 ARK2N ARL14 ARMH4 ARSI ATP13A4 ATP1B1 ATP6V0A4 BCAS1 C5AR2 CCL20 CCNJL CDH26 CGNL1 CLDN10 CPE CXCL17 CYP2C18 CYP2C9 CYP2E1 CYP2S1 DEPTOR DPYSL3 DYNAP EDIL3 ENPP5 ERO1B ESAM FAM149A FAM171A2 FAM3B FAM3D FDCSP FIBIN FOLR1 FOXE1 FUT6 GALNT13 GBP6 GLCE GMDS GNA14 GPC4 GPR183 HCAR3 HEY2 HSPA2 ID4 IGF2BP3 IL13RA1 IL1RN IL2RG IL34 IL36A LMO4 LPAR6 LRG1 LRRC32 LYZ MAOB MEIS1 MGLL MYCN NDN NEURL1B NHERF1 NKX2-3 NMU NTN1 OCA2 PALMD PAPPA PAQR8 PAX1 PAX9 PDZD2 PLA2G2A PLA2G7 PLAC8 PLEK POSTN POU2AF1 PPARGC1A PPP1R16B PPP1R9A PTPRD PTPRJ RAB27A RASSF4 RGS10 RNF128 RNF183 ROBO2 SDR16C5 SERPINB1 SERPINB9 SESN3 SH3BGRL2 SH3GL3 SHROOM4 SIM2 SLC11A2 SLC1A1 SLC2A13 SLC60A1 SNCA SNTB1 SORBS2 SOX2 SRPX2 ST6GALNAC1 STOX2 SULT1B1 SYNE2 TDRD6 TENT5B TF TMEM132B TMEM163 TMEM171 TMPRSS11A TRIL TRIM6 TRNP1 TRPV4 TSPAN18 TSPAN6 VLDLR WIPF1 WNT9A

Column: pone.0292368.s027.csv--cervix_up_genes_65
Caption: **S18 File**  “Raft_bio_cervix_up_genes_65.csv”.Comma-separated gene list of tonsil-identifying up-regulated genes.(CSV)  Click here for additional data file
Genes (55): ADGRE5 ANGPTL4 ANPEP AP1S3 ATP6V0D2 C1QTNF6 CABP4 CCN6 CHST2 COL8A1 COX6B2 CRLF1 CTSH CUX2 CYP27A1 DKK1 ENC1 ESR1 FER1L6 FKBP10 GASK1B GPR132 GPX2 GREB1 HOXA11 HOXB13 HOXB2 HOXB6 HOXB7 HOXB9 HOXD11 HPGD HYAL1 IGF2 KLHDC7B LGALS1 LURAP1L LXN MELTF MSX1 MYEOV NXNL2 PLCB1 PRAC1 PRSS23 RDH10 RGS2 RTP4 SEMA3B SH3TC1 SHROOM1 SIX1 STC1 STS TFF1

Column: pone.0292368.s029.csv--tonsil_down_genes_116
Caption: **S20 File**  “Raft_bio_tonsil_down_genes_116.csv”.Comma-separated gene list of cervix-identifying down-regulated genes.(CSV)  Click here for additional data file
Genes (103): ABCA12 ACKR4 ACSF2 ANKRD29 APBB1 ARSF B2M C1QTNF6 CCDC8 CLEC2B CMPK2 CMYA5 CRISPLD2 DDX60 DDX60L DNER EIF2AK2 ESR1 ETV7 GAL3ST4 GALNT6 GATA3 HELZ2 HERC6 HOXA1 HOXA10 HOXA3 HOXA4 HOXA7 HOXC10 HOXC11 HOXC13 HOXC6 HOXC8 HOXC9 HSD11B2 IFI44 IFI44L IFI6 IFIH1 IFIT1 IFIT3 IFIT5 IFNK IGFL2 IRX2 IRX3 IRX4 IRX5 ISG15 ISL1 KCTD17 KLHDC7B KRT10 LAMP3 MGST1 MME MOCS1 MSX2 MX1 NDRG4 NID1 NLRC5 NSG1 NWD2 OAS1 OAS2 OAS3 OASL OSR2 OTULINL PARP12 PARP9 PHACTR3 PLA2G4F PNLIPRP3 PPM1K QPRT RARRES1 RIGI RSAD2 SAMD9L SAMHD1 SCARB1 SCNN1G SERPINB4 SERPING1 SH2D1B SKAP2 SLAMF7 SLC39A8 SP100 SRGAP2 STAT1 SYNE1 THBS2 THRB UBE2L6 USP18 UST VILL ZNF107 ZPLD1

Column: pone.0292368.s023.csv--foreskin_down_genes_203
Caption: **S14 File**  “Raft_bio_foreskin_down_genes_203.csv”.Comma-separated gene list of foreskin-identifying down-regulated genes.(CSV)  Click here for additional data file
Genes (185): ABCA2 ABHD11 ABHD2 ABO ACSL5 ADAMTSL3 ADGRB1 ADH7 AGR2 AXL B3GALT5 B4GALT5 BMPR1B BPGM C1orf115 C2CD4A C3 C5AR2 CAPN2 CBFA2T3 CCDC68 CCN1 CCN2 CCND1 CDK18 CFH CHPT1 CHST2 CHST6 CKB COL1A1 COX6B2 CRIP2 CRISPLD1 CSPG4 CTSZ CUEDC1 CUX2 CX3CL1 CYGB CYP1B1 CYP2U1 DAGLA DDIT4L DMTN EEF1A2 EGFL6 ENO2 FAM107B FAM114A1 FBN1 FBXO2 FGF1 FN3K FOXE1 GABRA3 GATA6 GDF15 GLCCI1 GLIPR1 GLRX GPC1 GPR68 GRIA3 HACD4 HDAC9 HES4 HNF4G ICAM1 ICAM5 IP6K3 IQSEC1 KCNMA1 KCNN4 KCP KDELR3 KHDRBS3 KRT18 KRT19 KRT8 LAMB3 LBH LEMD1 LGALS1 LIF LMCD1 LOXL2 LPXN LRRN1 LTBP2 LY75 MAPK10 MILR1 MMP14 MMP2 MRAS MRC2 MTARC2 MUC5B MYADM MYEOV MYL9 MYRF NDN NEXN NINL NPR3 NTN1 ORAI2 P3H3 P4HA2 PAQR8 PDPN PDZRN3 PGAP6 PGPEP1 PIP PLAC8 PLCD3 PLOD2 PLPP2 POPDC3 PORCN PRSS12 PTCHD4 PTHLH PTPRH PTPRN2 RARB RBMS2 RND1 RTP4 RUNX1 RUSC2 SAA1 SAA2 SAT1 SDK1 SDK2 SEMA7A SHANK2 SIRPA SLAMF9 SLC16A2 SLC16A3 SLC1A1 SLC2A10 SLC2A12 SNTB1 SPHK1 SPMIP1 SPON2 SPRY2 STON1 TAGLN TBX1 TFPI TGFB2 TGFB3 TGM2 THEMIS2 TM4SF1 TMEM132A TMEM178B TMPRSS11D TNFRSF21 TNS3 TRPS1 TSPAN1 TSPAN13 TSPAN5 UBXN10 UGDH VCAN VIM VNN1 VNN2 VSTM2L WIPF1 WNT5B XYLT2 ZNF528 ZNF608 ZNF648 ZNF704

Column: pone.0292368.s011.csv--Sample
Caption: S1 and **S2**  “Raft_bio_groups.csv”.Comma-separated RNA-seq sample metadata including experimental design groups.(CSV)  Click here for additional data file
Genes (5): C2 C3 F2 F3 SLC25A5
